Paper: PMC11852705
Gene lists read by software from the paper's tables and supplementary files (Rummagene). Names were converted to human gene symbols, whatever the organism studied; row order is not kept.

Column: v1.xml-Table_3-Unnamed_0
Genes (6): CA9 CHCHD6 LRG1 MRPS24 RLN1 STK10
